Gene lists read by software from the paper's tables and supplementary files (Rummagene). Names were converted to human gene symbols, whatever the organism studied; row order is not kept.

Genes (12): CXCL8, IL10, IL13, IL15, IL16, IL17A, IL2, IL4, IL5, IL6, IL7, VEGFA
Column: 40478_2018_Article_592.nxml--Unnamed_0
Caption: AD, we used the MSD platform to measure the levels of IFNγ, IL1β, IL2, IL**4**  Comparison of inflammatory proteins in Alzheimer’s cases detected by V-PLEX Meso Scale Discovery Multiplex AssaysPro-inflammatory Panel 1 (pg/ml)IFN γIL1 βIL2IL4IL6IL8IL10IL12p70IL13TNFαCytokines Panel 1 (pg/ml)IL1αIL5IL7IL12/IL23p40IL15IL16IL17AGM-CSFTNFβVEGF

Paper: PMC6127939
